Gene lists read by software from the paper's tables and supplementary files (Rummagene). Names were converted to human gene symbols, whatever the organism studied; row order is not kept.

Genes (8): PAF1, TBX15, HNRNPUL2, MAPK8IP2, PLEC, LAMC2, SRM, SMC1A
Column: supp_jem.20130736_JEM_20130736_TableS2.xlsx-sig6nolsc_txt-Unnamed_819
Caption: Supplemental Material

Genes (8): PAFAH1B1, HOXA10, SRPRB, LAMP1, TBX5, SNX18, MAPK8IP3, FERMT2
Column: supp_jem.20130736_JEM_20130736_TableS2.xlsx-sig6nolsc_txt-Unnamed_820
Caption: Supplemental Material

Genes (8): PAK4, LAMP3, SSB, PLEKHG3, MAPRE3, SNRK, HOXA3, TBXAS1
Column: supp_jem.20130736_JEM_20130736_TableS2.xlsx-sig6nolsc_txt-Unnamed_821
Caption: Supplemental Material

Genes (8): TCEA2, PLEKHJ1, LARP1B, HOXA5, MAPT, SSR4, SNX10, PAPSS2
Column: supp_jem.20130736_JEM_20130736_TableS2.xlsx-sig6nolsc_txt-Unnamed_822
Caption: Supplemental Material

Genes (7): PARD3, LARP4B, PLEKHM2, ST3GAL3, SNX16, TCF4, HOXA7
Column: supp_jem.20130736_JEM_20130736_TableS2.xlsx-sig6nolsc_txt-Unnamed_823
Caption: Supplemental Material

Genes (8): TECTA, PLK3, ADGRV1, SOCS2, HOXA9, LARP6, ST6GAL1, PARP12
Column: supp_jem.20130736_JEM_20130736_TableS2.xlsx-sig6nolsc_txt-Unnamed_824
Caption: Supplemental Material

Genes (8): PLLP, MAST2, HOXC6, LARS1, PARP16, SOCS5, TF, ST6GALNAC4
Column: supp_jem.20130736_JEM_20130736_TableS2.xlsx-sig6nolsc_txt-Unnamed_825
Caption: Supplemental Material

Genes (8): CERS2, PARVB, PLOD3, TFPI, STAC, CAPN15, HOXD10, MATK
Column: supp_jem.20130736_JEM_20130736_TableS2.xlsx-sig6nolsc_txt-Unnamed_826
Caption: Supplemental Material

Genes (8): PLSCR3, MATR3, HPGD, ELP2, PAX4, TFPI2, CERS3, SP1
Column: supp_jem.20130736_JEM_20130736_TableS2.xlsx-sig6nolsc_txt-Unnamed_827
Caption: Supplemental Material

Genes (7): PLXNB2, TFR2, HPS3, MAZ, SPAG1, CERS5, STC2
Column: supp_jem.20130736_JEM_20130736_TableS2.xlsx-sig6nolsc_txt-Unnamed_828
Caption: Supplemental Material

Genes (7): TFRC, STEAP3, SPATA6, HRAS, MBP, PBXIP1, PLXND1
Column: supp_jem.20130736_JEM_20130736_TableS2.xlsx-sig6nolsc_txt-Unnamed_829
Caption: Supplemental Material

Genes (7): MCEE, HRK, PCBD1, TGFBR3, LAT2, SPIC, STIP1
Column: supp_jem.20130736_JEM_20130736_TableS2.xlsx-sig6nolsc_txt-Unnamed_830
Caption: Supplemental Material

Genes (7): PCDH1, MCEMP1, STOM, HS6ST1, LBR, SPINT1, THBS4
Column: supp_jem.20130736_JEM_20130736_TableS2.xlsx-sig6nolsc_txt-Unnamed_831
Caption: Supplemental Material

Genes (7): STRN4, SPINT2, PCDH8, COPRS, MED16, MEF2D, LCE3D
Column: supp_jem.20130736_JEM_20130736_TableS2.xlsx-sig6nolsc_txt-Unnamed_832
Caption: Supplemental Material

Genes (6): SUMF2, LDLR, PNPLA2, PCDHGC3, HSPA12A, THY1
Column: supp_jem.20130736_JEM_20130736_TableS2.xlsx-sig6nolsc_txt-Unnamed_833
Caption: Supplemental Material

Genes (8): PCGF2, SPO11, HSP90AA1, SUPT16H, LEMD3, PODXL, TINAG, METRN
Column: supp_jem.20130736_JEM_20130736_TableS2.xlsx-sig6nolsc_txt-Unnamed_834
Caption: Supplemental Material

Genes (8): SPP1, HTATIP2, SLC60A1, TK1, PCK2, P3H2, SUPV3L1, POLA2
Column: supp_jem.20130736_JEM_20130736_TableS2.xlsx-sig6nolsc_txt-Unnamed_835
Caption: Supplemental Material

Genes (8): HTATSF1, POLDIP3, MGAT2, TLE3, LEPROTL1, SURF6, CHMP1A, SREBF2
Column: supp_jem.20130736_JEM_20130736_TableS2.xlsx-sig6nolsc_txt-Unnamed_836
Caption: Supplemental Material

Genes (8): SUV39H2, SRGAP3, LHFPL2, TLX2, HTR7, POLE, MGAT3, PCSK1N
Column: supp_jem.20130736_JEM_20130736_TableS2.xlsx-sig6nolsc_txt-Unnamed_837
Caption: Supplemental Material

Genes (7): POLG, SRR, TM7SF2, HTRA2, LHX4, CDK16, SYNGAP1
Column: supp_jem.20130736_JEM_20130736_TableS2.xlsx-sig6nolsc_txt-Unnamed_838
Caption: Supplemental Material

Genes (7): HYAL2, TAC4, POLR2G, LIF, CDK18, TMEFF2, SRXN1
Column: supp_jem.20130736_JEM_20130736_TableS2.xlsx-sig6nolsc_txt-Unnamed_839
Caption: Supplemental Material

Genes (7): TAF4B, LIPG, SS18, POLR2L, TMEM25, ICA1, PDE11A
Column: supp_jem.20130736_JEM_20130736_TableS2.xlsx-sig6nolsc_txt-Unnamed_840
Caption: Supplemental Material

Genes (7): POM121, TAF5L, PDE4B, SSBP2, SHISA4, ICMT, LMAN1
Column: supp_jem.20130736_JEM_20130736_TableS2.xlsx-sig6nolsc_txt-Unnamed_841
Caption: Supplemental Material

Genes (7): SSTR1, TMEM63B, LMAN2, PDE4D, POR, ID2, TAP2
Column: supp_jem.20130736_JEM_20130736_TableS2.xlsx-sig6nolsc_txt-Unnamed_842
Caption: Supplemental Material

Genes (7): SSTR2, TAS2R50, PDE4DIP, ID4, LMTK2, PLPP1, TMIE
Column: supp_jem.20130736_JEM_20130736_TableS2.xlsx-sig6nolsc_txt-Unnamed_843
Caption: Supplemental Material

Genes (6): PPARG, IDI1, ST3GAL6, PDE8A, TATDN2, TMOD1
Column: supp_jem.20130736_JEM_20130736_TableS2.xlsx-sig6nolsc_txt-Unnamed_844
Caption: Supplemental Material

Genes (6): PPFIA1, IER3IP1, TAX1BP3, PDK3, TNFRSF19, STAT3
Column: supp_jem.20130736_JEM_20130736_TableS2.xlsx-sig6nolsc_txt-Unnamed_845
Caption: Supplemental Material

Genes (6): TBC1D15, STAT4, TNFRSF8, PDK4, PPIF, IFI30
Column: supp_jem.20130736_JEM_20130736_TableS2.xlsx-sig6nolsc_txt-Unnamed_846
Caption: Supplemental Material

Genes (6): PDLIM5, PPL, IFT122, STAU2, TBC1D4, TNFSF13
Column: supp_jem.20130736_JEM_20130736_TableS2.xlsx-sig6nolsc_txt-Unnamed_847
Caption: Supplemental Material

Genes (6): STK10, IFT52, PPM1G, TNK2, TCEA2, PDLIM7
Column: supp_jem.20130736_JEM_20130736_TableS2.xlsx-sig6nolsc_txt-Unnamed_848
Caption: Supplemental Material

Genes (6): IGF1R, TCOF1, TNNC1, STK17B, PDXK, PDP1
Column: supp_jem.20130736_JEM_20130736_TableS2.xlsx-sig6nolsc_txt-Unnamed_849
Caption: Supplemental Material

Genes (6): TNPO2, PEPD, PPP1CA, IGFBP4, STK3, TEAD4
Column: supp_jem.20130736_JEM_20130736_TableS2.xlsx-sig6nolsc_txt-Unnamed_850
Caption: Supplemental Material

Genes (6): IGFBP5, CELF3, PEX10, PPP1R13B, STX4, TF
Column: supp_jem.20130736_JEM_20130736_TableS2.xlsx-sig6nolsc_txt-Unnamed_851
Caption: Supplemental Material

Genes (6): PPP1R14B, STX5, PEX11B, CNPY3, CADM1, TFAP4
Column: supp_jem.20130736_JEM_20130736_TableS2.xlsx-sig6nolsc_txt-Unnamed_852
Caption: Supplemental Material

Genes (6): PEX14, PTPA, IL17D, TFB2M, STXBP4, TOX3
Column: supp_jem.20130736_JEM_20130736_TableS2.xlsx-sig6nolsc_txt-Unnamed_853
Caption: Supplemental Material

Genes (6): SYAP1, PPP2R5A, TOMM22, TFDP2, PFKL, IL17RB
Column: supp_jem.20130736_JEM_20130736_TableS2.xlsx-sig6nolsc_txt-Unnamed_854
Caption: Supplemental Material

Genes (6): PGD, TFRC, SYF2, PPP2R5B, IL1R1, TP53I11
Column: supp_jem.20130736_JEM_20130736_TableS2.xlsx-sig6nolsc_txt-Unnamed_855
Caption: Supplemental Material

Genes (6): SYNE2, IL20RA, PGPEP1, TPD52L3, PPP2R5C, TGFBRAP1
Column: supp_jem.20130736_JEM_20130736_TableS2.xlsx-sig6nolsc_txt-Unnamed_856
Caption: Supplemental Material

Genes (6): PPP3CA, PHF1, TBC1D20, TPM2, IL22RA1, TGIF2
Column: supp_jem.20130736_JEM_20130736_TableS2.xlsx-sig6nolsc_txt-Unnamed_857
Caption: Supplemental Material

Genes (6): TBK1, PPP5C, BPNT2, JADE2, TPPP, THADA
Column: supp_jem.20130736_JEM_20130736_TableS2.xlsx-sig6nolsc_txt-Unnamed_858
Caption: Supplemental Material

Genes (6): TBXAS1, THAP4, LONRF1, INA, TRAF2, PHLDA1
Column: supp_jem.20130736_JEM_20130736_TableS2.xlsx-sig6nolsc_txt-Unnamed_859
Caption: Supplemental Material

Genes (7): THNSL1, ING1, TRDN, PHLDA3, LPGAT1, PRDM2, TCF12
Column: supp_jem.20130736_JEM_20130736_TableS2.xlsx-sig6nolsc_txt-Unnamed_860
Caption: Supplemental Material

Genes (6): TCF3, TRIM17, LPL, INHBB, PI4K2A, PRKCA
Column: supp_jem.20130736_JEM_20130736_TableS2.xlsx-sig6nolsc_txt-Unnamed_861
Caption: Supplemental Material

Genes (7): INPP1, LRAT, TRIM43, TIMM10, PIAS3, ZMYND8, TCF4
Column: supp_jem.20130736_JEM_20130736_TableS2.xlsx-sig6nolsc_txt-Unnamed_862
Caption: Supplemental Material

Genes (7): TCF7L2, TIMM13, TRIM8, PIGC, INPP5A, LRP10, PRKCH
Column: supp_jem.20130736_JEM_20130736_TableS2.xlsx-sig6nolsc_txt-Unnamed_863
Caption: Supplemental Material

Genes (7): TDRD7, INPP5F, PIK3R2, TIMM50, TRIO, LRP8, PRKD1
Column: supp_jem.20130736_JEM_20130736_TableS2.xlsx-sig6nolsc_txt-Unnamed_864
Caption: Supplemental Material

Genes (7): PRKD2, LRPPRC, INSIG2, TES, TIMM8B, PIK3R3, TRO
Column: supp_jem.20130736_JEM_20130736_TableS2.xlsx-sig6nolsc_txt-Unnamed_865
Caption: Supplemental Material

Genes (6): INSM1, TIMM9, PI4KB, PRKRIP1, CARMIL1, TRPC4
Column: supp_jem.20130736_JEM_20130736_TableS2.xlsx-sig6nolsc_txt-Unnamed_866
Caption: Supplemental Material

Genes (7): INSR, TGM2, PINK1, TRRAP, PRODH, TKT, LRRC27
Column: supp_jem.20130736_JEM_20130736_TableS2.xlsx-sig6nolsc_txt-Unnamed_867
Caption: Supplemental Material

Genes (6): PIP4K2B, PRPS1, IQCE, GPR137B, TSPAN10, NRROS
Column: supp_jem.20130736_JEM_20130736_TableS2.xlsx-sig6nolsc_txt-Unnamed_868
Caption: Supplemental Material

Genes (8): LRRC38, THNSL2, PRSS22, TSPAN12, MIB2, TMED4, IQGAP3, PITPNA
Column: supp_jem.20130736_JEM_20130736_TableS2.xlsx-sig6nolsc_txt-Unnamed_869
Caption: Supplemental Material

Genes (8): PRSS8, MIDN, LRRC46, PKD1, TSPAN16, DCAF6, TMEM33, THSD1
Column: supp_jem.20130736_JEM_20130736_TableS2.xlsx-sig6nolsc_txt-Unnamed_870
Caption: Supplemental Material

Genes (8): TSPAN33, TMEM38B, TIA1, PKIA, LRRC8A, IRF1, PSCA, FOXO4
Column: supp_jem.20130736_JEM_20130736_TableS2.xlsx-sig6nolsc_txt-Unnamed_871
Caption: Supplemental Material

Genes (8): LRRC8B, CYTH2, TIMP2, TTC23, IRX5, PKM, MLXIPL, NDC1
Column: supp_jem.20130736_JEM_20130736_TableS2.xlsx-sig6nolsc_txt-Unnamed_872
Caption: Supplemental Material

Genes (7): TTYH2, LRRC8C, PKN1, PSKH1, ISOC1, RXYLT1, MMAB
Column: supp_jem.20130736_JEM_20130736_TableS2.xlsx-sig6nolsc_txt-Unnamed_873
Caption: Supplemental Material

Genes (7): MMD2, TJP3, PSMC2, PKNOX2, TMEM68, ITGB3BP, LRRFIP1
Column: supp_jem.20130736_JEM_20130736_TableS2.xlsx-sig6nolsc_txt-Unnamed_874
Caption: Supplemental Material

Genes (8): JAK2, TUBGCP5, LTBP4, TMEM70, PLAGL2, TLE2, MMP16, PSMD1
Column: supp_jem.20130736_JEM_20130736_TableS2.xlsx-sig6nolsc_txt-Unnamed_875
Caption: Supplemental Material

Genes (8): MMP24, SEC62, PSMD13, LTBR, TNFRSF10A, JAZF1, TWIST1, PLCB1
Column: supp_jem.20130736_JEM_20130736_TableS2.xlsx-sig6nolsc_txt-Unnamed_876
Caption: Supplemental Material

Genes (8): TNFRSF10D, TXLNB, JMY, MNT, PLCB3, TM2D2, PSME3, BCAM
Column: supp_jem.20130736_JEM_20130736_TableS2.xlsx-sig6nolsc_txt-Unnamed_877
Caption: Supplemental Material

Genes (8): LY6K, TMBIM1, TXNDC5, TNPO2, PTBP1, JOSD1, PLD3, MOBP
Column: supp_jem.20130736_JEM_20130736_TableS2.xlsx-sig6nolsc_txt-Unnamed_878
Caption: Supplemental Material

Genes (8): JPH1, PLEKHB1, PTCD1, UAP1L1, TMEM140, CNPY3, MOG, LYAR
Column: supp_jem.20130736_JEM_20130736_TableS2.xlsx-sig6nolsc_txt-Unnamed_879
Caption: Supplemental Material

Genes (8): TOMM20, PLK3, UBE2J2, MPPED1, TMEM158, AAMDC, LYPD1, JUND
Column: supp_jem.20130736_JEM_20130736_TableS2.xlsx-sig6nolsc_txt-Unnamed_880
Caption: Supplemental Material

Genes (8): LYPLA2, KBTBD11, MR1, PLXNB2, PTDSS2, UBE3A, TOP1MT, TMEM176A
Column: supp_jem.20130736_JEM_20130736_TableS2.xlsx-sig6nolsc_txt-Unnamed_881
Caption: Supplemental Material

Genes (8): MRGPRF, TMEM176B, PTGER4, UBE3B, TOR3A, KBTBD2, M6PR, PLXND1
Column: supp_jem.20130736_JEM_20130736_TableS2.xlsx-sig6nolsc_txt-Unnamed_882
Caption: Supplemental Material

Genes (8): PML, SGMS1, MACF1, UBTF, KCNC4, MRPL28, PTGES, TP53RK
Column: supp_jem.20130736_JEM_20130736_TableS2.xlsx-sig6nolsc_txt-Unnamed_883
Caption: Supplemental Material

Genes (7): MAFB, KCNF1, TMEM42, PTGES2, UBXN6, TPCN1, MRPL51
Column: supp_jem.20130736_JEM_20130736_TableS2.xlsx-sig6nolsc_txt-Unnamed_884
Caption: Supplemental Material

Genes (8): MRPL52, PTK7, KCNG1, UBXN10, TMEM51, TPM2, MAFF, PNPLA2
Column: supp_jem.20130736_JEM_20130736_TableS2.xlsx-sig6nolsc_txt-Unnamed_885
Caption: Supplemental Material

Genes (8): NR2C2AP, KCNJ5, PNRC1, MAFG, TMEM63A, MRPL9, PTOV1, UCN
Column: supp_jem.20130736_JEM_20130736_TableS2.xlsx-sig6nolsc_txt-Unnamed_886
Caption: Supplemental Material

Genes (8): MAGEA9, TRAF5, MRPS12, POFUT2, SARAF, PTPN1, UNC13D, KCNK1
Column: supp_jem.20130736_JEM_20130736_TableS2.xlsx-sig6nolsc_txt-Unnamed_887
Caption: Supplemental Material

Genes (7): UNC93B1, TRAP1, KCNK12, POLA2, MRPS18A, PTPRF, PGAP6
Column: supp_jem.20130736_JEM_20130736_TableS2.xlsx-sig6nolsc_txt-Unnamed_888
Caption: Supplemental Material

Genes (8): TRIM14, VMO1, MRPS26, POLD4, MAGOH, TNFRSF13C, KCNK13, PTPRJ
Column: supp_jem.20130736_JEM_20130736_TableS2.xlsx-sig6nolsc_txt-Unnamed_889
Caption: Supplemental Material

Genes (8): TNFRSF18, IRAG1, MALL, KCNQ4, PTPRN2, POLG, VNN1, TRIM7
Column: supp_jem.20130736_JEM_20130736_TableS2.xlsx-sig6nolsc_txt-Unnamed_890
Caption: Supplemental Material

Genes (8): TRMT1, TNFSF10, VPS33A, PTPRU, MSC, KCNS3, MALT1, POLR2A
Column: supp_jem.20130736_JEM_20130736_TableS2.xlsx-sig6nolsc_txt-Unnamed_891
Caption: Supplemental Material

Genes (8): MAN2A1, POM121, TNRC6A, TRMT5, CAVIN1, KCNT1, MSRB3, VSIG2
Column: supp_jem.20130736_JEM_20130736_TableS2.xlsx-sig6nolsc_txt-Unnamed_892
Caption: Supplemental Material

Genes (8): TRPC7, TOX, KCTD1, MANEAL, NECTIN1, MSTO1, POR, DCAF4L2
Column: supp_jem.20130736_JEM_20130736_TableS2.xlsx-sig6nolsc_txt-Unnamed_893
Caption: Supplemental Material

Genes (8): MAOA, TSEN2, PLPP2, PXDN, WDR5, TPD52, MTMR10, KCTD15
Column: supp_jem.20130736_JEM_20130736_TableS2.xlsx-sig6nolsc_txt-Unnamed_894
Caption: Supplemental Material

Genes (8): MTRF1L, PXMP2, TSGA10, TPTE2, POC1A, KCTD6, PPARA, MAP1B
Column: supp_jem.20130736_JEM_20130736_TableS2.xlsx-sig6nolsc_txt-Unnamed_895
Caption: Supplemental Material

Genes (8): MUC17, POGLUT2, PYGB, PPARG, WDR53, MAP1LC3B, EIPR1, TRAFD1
Column: supp_jem.20130736_JEM_20130736_TableS2.xlsx-sig6nolsc_txt-Unnamed_896
Caption: Supplemental Material

Genes (8): PPIC, TRIB3, KEAP1, WDR55, MAP2K3, TRAPPC12, MUC20, PYGL
Column: supp_jem.20130736_JEM_20130736_TableS2.xlsx-sig6nolsc_txt-Unnamed_897
Caption: Supplemental Material

Genes (7): QKI, MAP3K7, WDR62, TTC4, MUC3B, PPM1G, KHDRBS3
Column: supp_jem.20130736_JEM_20130736_TableS2.xlsx-sig6nolsc_txt-Unnamed_898
Caption: Supplemental Material

Genes (8): MAP3K9, TRIM26, QSOX1, PPME1, WDR72, MUC4, MLEC, TTYH2
Column: supp_jem.20130736_JEM_20130736_TableS2.xlsx-sig6nolsc_txt-Unnamed_899
Caption: Supplemental Material

Genes (7): RAB11B, GSE1, MUC6, WIF1, TUB, PPP1R11, MAP4
Column: supp_jem.20130736_JEM_20130736_TableS2.xlsx-sig6nolsc_txt-Unnamed_900
Caption: Supplemental Material

Genes (8): TRIM32, WNK1, MVK, PPP1R13B, MAP4K4, TUBGCP5, RAB1B, KIAA0232
Column: supp_jem.20130736_JEM_20130736_TableS2.xlsx-sig6nolsc_txt-Unnamed_901
Caption: Supplemental Material

Genes (7): PPP1R13L, MYB, TRIM34, WWOX, MAPK11, TUFM, RAB23
Column: supp_jem.20130736_JEM_20130736_TableS2.xlsx-sig6nolsc_txt-Unnamed_902
Caption: Supplemental Material

Genes (8): MYBL1, MAPK12, RABIF, XAB2, NPRL2, PPP1R15A, TRIM39, EFCAB14
Column: supp_jem.20130736_JEM_20130736_TableS2.xlsx-sig6nolsc_txt-Unnamed_903
Caption: Supplemental Material

Genes (7): MAPK6, IFT27, TRIM44, TMX2, PTPA, C2CD5, MYCN
Column: supp_jem.20130736_JEM_20130736_TableS2.xlsx-sig6nolsc_txt-Unnamed_904
Caption: Supplemental Material

Genes (8): RAD23A, TRIM47, XAGE2, PPP2R5B, PPP1R26, MYH11, TXNRD3, MAPKAPK2
Column: supp_jem.20130736_JEM_20130736_TableS2.xlsx-sig6nolsc_txt-Unnamed_905
Caption: Supplemental Material

Genes (7): TRIM6, RAD51D, PPP3CA, MAPKAPK3, XRCC1, TYSND1, MYH13
Column: supp_jem.20130736_JEM_20130736_TableS2.xlsx-sig6nolsc_txt-Unnamed_906
Caption: Supplemental Material

Genes (7): TRIM62, MYH14, RAD9A, MAPKBP1, UBAP2L, PPP3CC, XYLB
Column: supp_jem.20130736_JEM_20130736_TableS2.xlsx-sig6nolsc_txt-Unnamed_907
Caption: Supplemental Material

Genes (8): PPY, TRIO, UFL1, YIPF2, MYH7B, RAI14, MARK3, UBE2G2
Column: supp_jem.20130736_JEM_20130736_TableS2.xlsx-sig6nolsc_txt-Unnamed_908
Caption: Supplemental Material

Genes (5): MYL10, RAI2, UBIAD1, PRAF2, ZBED2
Column: supp_jem.20130736_JEM_20130736_TableS2.xlsx-sig6nolsc_txt-Unnamed_909
Caption: Supplemental Material

Genes (6): RALB, MAST4, ZCCHC3, PRG2, UBQLN4, MYLIP
Column: supp_jem.20130736_JEM_20130736_TableS2.xlsx-sig6nolsc_txt-Unnamed_910
Caption: Supplemental Material

Genes (7): TRPC6, ZDHHC17, MYOG, RALGPS1, MAT2A, UBXN8, PRKACA
Column: supp_jem.20130736_JEM_20130736_TableS2.xlsx-sig6nolsc_txt-Unnamed_911
Caption: Supplemental Material

Genes (8): MATN1, PRKACG, RANBP9, UMPS, ZFAND2B, MATCAP2, TRPV2, MYO19
Column: supp_jem.20130736_JEM_20130736_TableS2.xlsx-sig6nolsc_txt-Unnamed_912
Caption: Supplemental Material

Genes (7): PRKCA, DIP2C, MBD1, TRRAP, UNC93B1, NAGLU, ZEB2
Column: supp_jem.20130736_JEM_20130736_TableS2.xlsx-sig6nolsc_txt-Unnamed_913
Caption: Supplemental Material

Genes (7): NAPSA, ZFPM1, UNG, PRKCH, TSC22D1, MCFD2, RAP1GDS1
Column: supp_jem.20130736_JEM_20130736_TableS2.xlsx-sig6nolsc_txt-Unnamed_914
Caption: Supplemental Material

Genes (8): ZMYND10, NAA15, RAP2B, TMEM205, MCL1, FAM149B1, PRKCSH, TSC22D3
Column: supp_jem.20130736_JEM_20130736_TableS2.xlsx-sig6nolsc_txt-Unnamed_915
Caption: Supplemental Material

Genes (7): RAPGEF1, MCOLN2, PRKD1, NAV2, ZNF17, UROD, TSPAN13
Column: supp_jem.20130736_JEM_20130736_TableS2.xlsx-sig6nolsc_txt-Unnamed_916
Caption: Supplemental Material

Genes (8): MDFI, ATP5MK, NCKIPSD, PRKD2, PRR12, RAPGEF2, TSPAN14, ZNF205
Column: supp_jem.20130736_JEM_20130736_TableS2.xlsx-sig6nolsc_txt-Unnamed_917
Caption: Supplemental Material

Genes (8): MDM4, RAPGEF5, TSPAN3, NCOR2, CRACD, USP36, ZNF318, PRMT7
Column: supp_jem.20130736_JEM_20130736_TableS2.xlsx-sig6nolsc_txt-Unnamed_918
Caption: Supplemental Material

Genes (7): PROC, ARFGEF3, NCR3, TSPAN4, RASSF7, ZNF333, UTP11
Column: supp_jem.20130736_JEM_20130736_TableS2.xlsx-sig6nolsc_txt-Unnamed_919
Caption: Supplemental Material

Genes (7): MED8, PRRG2, TSPAN6, NDRG1, RBM14, ZNF296, UTP14A
Column: supp_jem.20130736_JEM_20130736_TableS2.xlsx-sig6nolsc_txt-Unnamed_920
Caption: Supplemental Material

Genes (7): TSPYL1, CFAP97, NDUFV1, ZNF385A, RBM4, UTP15, PRSS22
Column: supp_jem.20130736_JEM_20130736_TableS2.xlsx-sig6nolsc_txt-Unnamed_921
Caption: Supplemental Material

Genes (8): VARS1, MEIS3, ZNF44, RBMS1, PRSS8, TTC28, NEDD8, RIC1
Column: supp_jem.20130736_JEM_20130736_TableS2.xlsx-sig6nolsc_txt-Unnamed_922
Caption: Supplemental Material

Genes (7): PSAP, VASH1, NEIL1, TTC3, MESD, ZNF483, RCE1
Column: supp_jem.20130736_JEM_20130736_TableS2.xlsx-sig6nolsc_txt-Unnamed_923
Caption: Supplemental Material

Genes (8): RDX, ZNF484, TTC8, PSEN2, NENF, VNN1, FAM234B, MET
Column: supp_jem.20130736_JEM_20130736_TableS2.xlsx-sig6nolsc_txt-Unnamed_924
Caption: Supplemental Material

Genes (8): BUD23, MFAP2, CAMSAP3, PSKH1, ZNF503, NES, TTPA, RELA
Column: supp_jem.20130736_JEM_20130736_TableS2.xlsx-sig6nolsc_txt-Unnamed_925
Caption: Supplemental Material

Genes (7): RELB, TTYH2, WDR12, NEU2, ZNF555, MFAP3, PSMB10
Column: supp_jem.20130736_JEM_20130736_TableS2.xlsx-sig6nolsc_txt-Unnamed_926
Caption: Supplemental Material

Genes (7): MFAP5, PSMB9, NEU4, TYRO3, DCAF4, UPF1, ZNF556
Column: supp_jem.20130736_JEM_20130736_TableS2.xlsx-sig6nolsc_txt-Unnamed_927
Caption: Supplemental Material

Genes (7): NEUROG1, ZNF599, UBA7, DCAF4L2, MFGE8, PSMD4, RER1
Column: supp_jem.20130736_JEM_20130736_TableS2.xlsx-sig6nolsc_txt-Unnamed_928
Caption: Supplemental Material

Genes (8): PTBP1, MFNG, FAM120B, ZNF600, WDR3, NEUROG3, UBE2B, REXO4
Column: supp_jem.20130736_JEM_20130736_TableS2.xlsx-sig6nolsc_txt-Unnamed_929
Caption: Supplemental Material

Genes (7): WDR35, PTGER4, ZNF613, NFATC1, UBE2E2, RGS12, MFSD2A
Column: supp_jem.20130736_JEM_20130736_TableS2.xlsx-sig6nolsc_txt-Unnamed_930
Caption: Supplemental Material

Genes (8): WDR36, NFATC3, TMEM200A, ZBTB47, UBE2E3, PTGES2, RGS16, MGAT1
Column: supp_jem.20130736_JEM_20130736_TableS2.xlsx-sig6nolsc_txt-Unnamed_931
Caption: Supplemental Material

Genes (6): NFATC4, RGS20, CIAO1, PTH1R, ZNF688, KIAA1958
Column: supp_jem.20130736_JEM_20130736_TableS2.xlsx-sig6nolsc_txt-Unnamed_932
Caption: Supplemental Material

Genes (7): ZNF696, UBL3, KIF1C, TONSL, WDR43, PTK7, RGS6
Column: supp_jem.20130736_JEM_20130736_TableS2.xlsx-sig6nolsc_txt-Unnamed_933
Caption: Supplemental Material

Genes (7): NGB, RHCG, PTMS, WDR46, ZNF703, KIF21A, UBL7
Column: supp_jem.20130736_JEM_20130736_TableS2.xlsx-sig6nolsc_txt-Unnamed_934
Caption: Supplemental Material

Genes (7): RHOBTB2, WDR5, UBXN6, KIF22, NGF, PTOV1, ZNF710
Column: supp_jem.20130736_JEM_20130736_TableS2.xlsx-sig6nolsc_txt-Unnamed_935
Caption: Supplemental Material

Genes (7): NKG7, RHOG, KIF3B, PTP4A3, UBXN4, ZNRF3, WDR62
Column: supp_jem.20130736_JEM_20130736_TableS2.xlsx-sig6nolsc_txt-Unnamed_936
Caption: Supplemental Material

Genes (6): NKX2-5, UCKL1, KIFC2, RHOQ, HACD1, TBC1D31
Column: supp_jem.20130736_JEM_20130736_TableS2.xlsx-sig6nolsc_txt-Unnamed_937
Caption: Supplemental Material

Genes (6): KIT, PAAF1, NKX6-2, USP18, PTPN1, RHOT2
Column: supp_jem.20130736_JEM_20130736_TableS2.xlsx-sig6nolsc_txt-Unnamed_938
Caption: Supplemental Material

Genes (6): PTPN18, ARHGAP32, UVRAG, KLF10, NNT, WDR74
Column: supp_jem.20130736_JEM_20130736_TableS2.xlsx-sig6nolsc_txt-Unnamed_939
Caption: Supplemental Material

Genes (5): PTPN21, WDR75, VAMP4, KLF13, NOP56
Column: supp_jem.20130736_JEM_20130736_TableS2.xlsx-sig6nolsc_txt-Unnamed_940
Caption: Supplemental Material

Genes (6): PTPRF, WDR77, KLF9, VASN, RNASEH2A, NOL7
Column: supp_jem.20130736_JEM_20130736_TableS2.xlsx-sig6nolsc_txt-Unnamed_941
Caption: Supplemental Material

Genes (6): DCAF13, PTPRN2, RNASET2, VDR, KLHDC3, NOS2
Column: supp_jem.20130736_JEM_20130736_TableS2.xlsx-sig6nolsc_txt-Unnamed_942
Caption: Supplemental Material

Genes (7): RND3, MGLL, NOVA2, WNK2, VEGFC, PTPRU, KLHL42
Column: supp_jem.20130736_JEM_20130736_TableS2.xlsx-sig6nolsc_txt-Unnamed_943
Caption: Supplemental Material

Genes (7): PTTG1IP, KLHL10, VGLL4, NIPAL3, RNF126, XPO4, MIB1
Column: supp_jem.20130736_JEM_20130736_TableS2.xlsx-sig6nolsc_txt-Unnamed_944
Caption: Supplemental Material

Genes (7): NPAS1, XPO5, VLDLR, RRP9, MICAL2, PUM1, KLHL15
Column: supp_jem.20130736_JEM_20130736_TableS2.xlsx-sig6nolsc_txt-Unnamed_945
Caption: Supplemental Material

Genes (6): VNN1, DCTPP1, KLHL21, NECTIN3, NPB, MICAL2
Column: supp_jem.20130736_JEM_20130736_TableS2.xlsx-sig6nolsc_txt-Unnamed_946
Caption: Supplemental Material

Genes (7): PYGB, MIDN, KLHL23, XYLB, RPH3AL, NPNT, VPS39
Column: supp_jem.20130736_JEM_20130736_TableS2.xlsx-sig6nolsc_txt-Unnamed_947
Caption: Supplemental Material

Genes (7): RPL30, KLHL24, YRDC, NPPB, QSOX1, NIFK, VRK3
Column: supp_jem.20130736_JEM_20130736_TableS2.xlsx-sig6nolsc_txt-Unnamed_948
Caption: Supplemental Material

Genes (7): RPS6KA1, WASL, NPPC, ZBED3, KLK3, RAB11A, MKNK2
Column: supp_jem.20130736_JEM_20130736_TableS2.xlsx-sig6nolsc_txt-Unnamed_949
Caption: Supplemental Material

Genes (7): NR2E3, KMT2A, RPS6KA4, KPNA1, ZBTB24, WBP1, RAB11B
Column: supp_jem.20130736_JEM_20130736_TableS2.xlsx-sig6nolsc_txt-Unnamed_950
Caption: Supplemental Material

Genes (7): TCEAL9, RRBP1, NRF1, KYNU, RAB17, ZC3H8, AFDN
Column: supp_jem.20130736_JEM_20130736_TableS2.xlsx-sig6nolsc_txt-Unnamed_951
Caption: Supplemental Material

Genes (7): RAB1B, NRG1, L3MBTL3, ZC3HC1, MMAB, RTN3, METTL27
Column: supp_jem.20130736_JEM_20130736_TableS2.xlsx-sig6nolsc_txt-Unnamed_952
Caption: Supplemental Material

Genes (7): RTN4, MMP1, LAMA2, NRIP2, RAB20, ZCCHC7, WDR13
Column: supp_jem.20130736_JEM_20130736_TableS2.xlsx-sig6nolsc_txt-Unnamed_953
Caption: Supplemental Material

Genes (7): WDR45, ZNF195, NRK, RUFY3, RAB4B, LAMP3, MMP10
Column: supp_jem.20130736_JEM_20130736_TableS2.xlsx-sig6nolsc_txt-Unnamed_954
Caption: Supplemental Material

Genes (7): RUNX1, MMP14, WDR82, LARP1B, NTN3, RAB5B, ZNF239
Column: supp_jem.20130736_JEM_20130736_TableS2.xlsx-sig6nolsc_txt-Unnamed_955
Caption: Supplemental Material

Genes (7): MMP16, WFDC2, RABAC1, NTNG2, ZPR1, RUNX1T1, LARP6
Column: supp_jem.20130736_JEM_20130736_TableS2.xlsx-sig6nolsc_txt-Unnamed_956
Caption: Supplemental Material

Genes (7): RXRA, ZNF26, MMP28, RABIF, NUCKS1, LBR, WNK1
Column: supp_jem.20130736_JEM_20130736_TableS2.xlsx-sig6nolsc_txt-Unnamed_957
Caption: Supplemental Material

Genes (7): RXRB, ZNF30, DENND11, WWC2, MMP9, RAD23A, NUDT1
Column: supp_jem.20130736_JEM_20130736_TableS2.xlsx-sig6nolsc_txt-Unnamed_958
Caption: Supplemental Material

Genes (6): LCMT2, S100A2, NOAZFP, MMRN2, SLC50A1, NUDT16
Column: supp_jem.20130736_JEM_20130736_TableS2.xlsx-sig6nolsc_txt-Unnamed_959
Caption: Supplemental Material

Genes (6): NUDT16L1, LDLRAP1, S100A6, ZMIZ1, ZNF333, MNT
Column: supp_jem.20130736_JEM_20130736_TableS2.xlsx-sig6nolsc_txt-Unnamed_960
Caption: Supplemental Material

Genes (7): NUDT22, S100P, ZNF350, LEF1, RAI2, XPO7, MOB3C
Column: supp_jem.20130736_JEM_20130736_TableS2.xlsx-sig6nolsc_txt-Unnamed_961
Caption: Supplemental Material

Genes (7): SAMD4A, LHFPL6, RANBP10, NUDT4, XPR1, ZNF420, WDR83
Column: supp_jem.20130736_JEM_20130736_TableS2.xlsx-sig6nolsc_txt-Unnamed_962
Caption: Supplemental Material

Genes (7): LHX9, PPP6R2, MPDU1, ZNF473, XRCC4, RANBP3, NUP210
Column: supp_jem.20130736_JEM_20130736_TableS2.xlsx-sig6nolsc_txt-Unnamed_963
Caption: Supplemental Material

Genes (7): YES1, ZNF485, NUP62, RANGAP1, SBF1, MPHOSPH6, LIFR
Column: supp_jem.20130736_JEM_20130736_TableS2.xlsx-sig6nolsc_txt-Unnamed_964
Caption: Supplemental Material

Genes (7): MPPED1, RANGRF, SCAMP4, NUP88, ZNF584, YPEL3, LIG1
Column: supp_jem.20130736_JEM_20130736_TableS2.xlsx-sig6nolsc_txt-Unnamed_965
Caption: Supplemental Material

Genes (6): ZNF593, CBY2, YWHAB, MRGPRX1, SCAMP5, LILRA4
Column: supp_jem.20130736_JEM_20130736_TableS2.xlsx-sig6nolsc_txt-Unnamed_966
Caption: Supplemental Material

Genes (7): ZBTB20, FAM153A, MRGPRX3, ZNF599, LILRB1, RAP1GDS1, SCCPDH
Column: supp_jem.20130736_JEM_20130736_TableS2.xlsx-sig6nolsc_txt-Unnamed_967
Caption: Supplemental Material

Genes (7): NYX, LIMS2, ZC3H11A, SCD, PLAAT4, ZNF600, MPRIP
Column: supp_jem.20130736_JEM_20130736_TableS2.xlsx-sig6nolsc_txt-Unnamed_968
Caption: Supplemental Material

Genes (7): ZNF613, LIN9, RASSF1, OBP2B, ZCCHC18, MRPL28, SCLY
Column: supp_jem.20130736_JEM_20130736_TableS2.xlsx-sig6nolsc_txt-Unnamed_969
Caption: Supplemental Material

Genes (7): ZNF614, RBM14, MARF1, MRPL52, OBSL1, SCRN1, ZDHHC15
Column: supp_jem.20130736_JEM_20130736_TableS2.xlsx-sig6nolsc_txt-Unnamed_970
Caption: Supplemental Material

Genes (6): ZNF385D, MRPS12, SDC1, RBM23, LMNB1, ZFAND3
Column: supp_jem.20130736_JEM_20130736_TableS2.xlsx-sig6nolsc_txt-Unnamed_971
Caption: Supplemental Material

Genes (7): SDC3, ZFAND5, RBM4, MRPS22, LMO2, OGDHL, ZNF667
Column: supp_jem.20130736_JEM_20130736_TableS2.xlsx-sig6nolsc_txt-Unnamed_972
Caption: Supplemental Material

Genes (7): SDF4, ZFAND6, MST1R, LMOD3, RBMS1, ZNF689, OGG1
Column: supp_jem.20130736_JEM_20130736_TableS2.xlsx-sig6nolsc_txt-Unnamed_973
Caption: Supplemental Material

Paper: PMC3892968 (part 9 of 10)
